Paper: PMC13539073
Source: Rummagene, which extracts columns of genes from supplementary tables. Genes are given as human symbols even where the study used another organism, and not in the table's order.

Column: JIMR-2026-7633359-s003.xlsx-Feuil1-Table_S1_Genes_studied_in_transcriptomic_q_PCR_analysis_of_human_CD4_T_cells
Genes (94): RPLP0, CD36, RPS6, PGM2, SLC22A5, ATP5F1A, VDAC1, SREBF1, ACOD1, ACSS2, NRF1, SLC16A4, NDUFB8, GLUD1, SCAP, FBP1, UBE2D2, SLC3A2, LDHB, NFE2L2, PFKFB3, PDHB, AHR, PPARG, GPI, ACSS1, CYCS, GOT1, DNM1L, IDO1, HK1, ARG2, MPC1, SLC16A1, TFAM, CD3E, IPO8, FOXO1, ACLY, PNPLA2, MPC2, PPARA, CPT2, PDK3, PGK1, SOAT1, PPARGC1A, MFN2, GAPDH, GOT2, ACAT2, SLC25A1, PRKAB1, CD4, HADHA, KEAP1, IDH1, GSS, PGD, LIPA, FASN, CPT1A, SOD2, NR4A2, TALDO1, ACAT1, PKM, GLS, SLC7A5, ACACA, SDHA, BECN1, OGDH, IDH2, PDK1, OPA1, ENO1, ACADVL, NOS2, ARG1, KYAT3, SLC25A20, LDHA, G6PD, PRKAA2, PDK2, BCAT2, XBP1, PFKL, CD3D, KYAT1, PDHA1, CD3G, ACADM
